Gene lists read by software from the paper's tables and supplementary files (Rummagene). Names were converted to human gene symbols, whatever the organism studied; row order is not kept.

Genes (1693): PCF11 SMARCAD1 FGD4 WDR27 GAPVD1 TOP1 SNX4 CDK13 NPIPB2 PXK GALNT11 PANK1 MX1 REPS2 DEF8 CD22 TP53INP2 PECAM1 MTHFD1L CEP250 FYN TTI1 PYROXD2 ETNK1 ERV3-1 RBIS BACH1 ACAD8 LAMTOR3 SREK1 ZNF638 APC ARHGEF18 RPL21 SUPT20H CUL3 ATL2 VPS13D ZNF765 HNRNPH1 MZB1 TMEM38B GPRC5C CASK RTN4 DCTN6 WDR37 WRN CLK3 FXR2 SFXN4 SLX4IP RRN3 HELB ARID3A MTERF3 NPIPB4 DCAF16 TSC1 MDN1 MVK PPME1 PCM1 NAA25 ADNP2 CNOT1 USP9Y ABCD3 NOL4L CYB5R4 POLR3F TRAK1 EPG5 PSKH1 TCAF1 PRKAR1B GMCL1 NRF1 ZNF70 TLE4 ANKRD44 KIFC3 WDR77 CELF1 NBN SHCBP1 MMS22L BCL2L13 ADRM1 ZNF776 RXRB SYNE1 DPH7 ST7L WWOX RABL3 NR2C1 SLC9A1 RAD51AP1 WDR89 DNM1 BAZ1B PARP11 ANKRD54 ZNF714 TROAP FAM135A LCLAT1 SESN1 PDE4D UBN1 TMEM33 MFSD1 BUB1B ABLIM1 TLK1 CENPE SUPT6H ZNF664 CEP152 TAF11 EFCAB11 SH3YL1 TAF2 GNPTAB NCAPG2 LEMD3 HNRNPH3 NDRG2 PTPRC HYCC1 S100PBP MED12L RBL1 RGS3 KIF21B TRMT1L CLEC7A NAP1L4 MCTP1 FLVCR2 ABCA5 NPHP3 CCNL2 GORAB RAB31 GASK1B LDLRAD4 XPNPEP3 PIP4K2C RANBP3 CYTH2 TRIM41 ZNF789 IRF4 ZNF263 PARP2 NCOA5 SAP130 DDX3Y ELMO1 BECN1 ITGAV DCAF6 KIF16B KLHL8 TRMT44 RPP30 RPGR ZNF616 UTP18 RBM4B COX7A2L RRAGB RNF19A JMJD1C G3BP2 ZNF91 MOB3B ZNF212 TXLNG SDCCAG8 CPLANE2 HMGCR NUP210 PCNX2 C2CD2 FAM107B ACSL1 CHD6 PYM1 ATXN7L2 PPARA TFPT SLC68A1 SLC20A1 PPP3CA ZNF804A MFSD8 SEPTIN5 NR2C2 MAP2K7 SLF1 AMPD2 CASP2 DDHD1 BTBD10 IKBKG C2CD5 BRAF MAPK9 CASP8 PPP1R3F CCDC88C UBP1 SEPHS1 AUH RNF144B CEPT1 STX7 TMX3 KIF1B MBOAT1 ATP9B ABHD17C ATAD2B LPCAT2 PIP5K1A MPP7 OPA1 SLC17A5 TRIM33 PCIF1 CYTH1 ZNF429 MELTF LIN9 MIGA1 TYW5 BUD13 BCL6 FAM20B RBM10 TLR6 SLC12A6 BAZ2B TMEM53 CHUK CTSL LYAR TINF2 ZFYVE16 GLB1 GRAMD2B INPP4B WASHC1 ANKRD17 CHD3 RAP2A HMGB1 UNKL TAL1 SENP2 FNIP1 YTHDC1 TBCE STT3A OCRL ANAPC1 DHX30 NEURL4 ARMC2 SSH2 PHF20L1 IQSEC1 CLCN3 SEPSECS HUWE1 ZNF786 EGLN2 SLC33A1 PCNX4 SDAD1 TET2 GRK3 GEN1 MINDY3 CCNG1 NBPF8 GDPD5 CUL5 SMIM29 GUCY1B1 SYK KDM1A REXO2 FBXO21 STXBP4 NPTN CD72 WASHC5 MKNK1 CDC27 C22orf39 WDCP NEK7 ZNF627 MNAT1 PIAS1 CARNMT1 CLEC2D VAMP4 SETDB1 HPS5 ATP8A1 TSGA10 SANBR ARHGAP31 TMEM41A GLS EFCAB13 CNTROB MAST3 IFRD1 DENND5B AKAP13 PIWIL4 PDCD4 TSPAN7 NEDD1 ZNF707 LATS1 INTS13 SP110 SMG1 CCM2 FLVCR1 TBC1D5 CACNB1 ARID4B MAP2K6 DDX60L CIAO3 FHL1 S100A16 POLE2 ZNF331 SIRAL2 UPRT PABIR2 VTA1 MAP3K7CL ITGA5 ZNG1E POMK TAF4B USP33 ANKS1A DNAJC27 GPR137B POU2F1 ARHGAP23 ZNF69 KDM6B CD47 NAF1 CCNDBP1 LRIG2 DCAF1 ECT2 PCMTD1 PHF7 SACM1L ADARB1 MMP24OS TRANK1 SULT1B1 ACSM3 KPNA5 HMGCS1 PHTF1 TMEM234 UHRF2 MAST2 SLC24A1 SENP5 POMT1 SLMAP DIABLO ADAT2 UBR5 DOP1A NUP58 SPG11 TSNARE1 TMEM143 HCFC1 SH3TC1 MIA3 ANXA6 ANKRD10 SKP2 ATAD2 SLC71A1 TXK PRDM2 SOAT1 TRIM39 BICDL1 USP35 DHX36 KIF20A ERAP1 SRPK2 CDPF1 SLC9A6 RASA4 USP15 MITF WDFY4 MFF RGL4 DDX47 MARS1 WIPF1 USP42 SCAF1 OSBPL8 GALNT3 DBF4 CNTRL C1orf159 MEGF9 NDFIP1 THAP2 THOC1 CPM CDK2AP1 GCNT2 SAMD4B MAD1L1 LDLR DHRS1 ABHD8 METTL3 SORL1 LTB4R BTBD7 ZZZ3 LZTS2 ITFG2 SLC36A1 VCPKMT ZNF717 SENP6 SNX27 TRPM7 MCM9 MGAM WDR45B PLD1 AHNAK TMEM181 GCN1 DHRS12 TPTEP2-CSNK1E TBC1D31 RNF111 CHD1 ALOX12 TFDP1 ZNF75D GAS6 THRAP3 TIAL1 PPIL2 UGCG STXBP5 ITSN2 GOLT1B CHORDC1 SFPQ PATL1 RASSF2 PRKCE PPP4R3B CASP10 RDX TMEM39A RHBDD1 HDAC8 FAR2 PFAS TTC3 SAR1A VEZT ACACA CAST CHD2 ZNF350 DICER1 SEC31A SEC14L1 ASXL1 CARMIL2 ETV5 UNK MRPS17 NBPF14 PPP2R2D FASTKD4 GPAT3 EXOC6 TMEM161B VPS33B GBF1 STK17B MICA NCAPD3 PPWD1 IRF9 RHCE MTERF4 SMN2 DPY19L3 LMAN2L PAPOLG ZNF684 ATP11A FKBP5 SLC30A5 AHI1 SHC1 SLC35F5 GPATCH2L IKZF1 AP2M1 TMEM260 RWDD3 BLTP1 TULP3 C2orf92 TBC1D22B BEX4 KRCC1 RBM48 TRDMT1 RRM2B CDC16 ELOVL6 SIN3B MLLT3 ZNF875 ATP6V0A2 APOL3 ARL15 ZNF85 RBM14 THAP6 RERE GRK6 MRNIP ABCD4 C1orf52 REC8 PIP5K1B KCTD1 CD300A PAAF1 SLC35A1 DNAH1 CEMIP2 NF1 LARP4B UBE4B ARHGEF11 TRMT10B SDF2 BLOC1S6 LRFN4 PADI4 NT5C2 ELF2 TRMO DOCK1 IRAG2 CARD11 RPL17 DOCK10 PSMD12 KMT2E CERS6 TCTN3 GPCPD1 ARFGEF2 IFNAR2 RAD51 CEP41 ATP6V1A INCENP KDM2A CRACD RDH11 AFF2 TASOR2 GPATCH11 RGPD4 FAM177A1 SMCHD1 RAPGEF2 CSF1 BID HK2 TNRC6B FUBP1 SETD4 TTC9C TRMT11 MORN1 PRUNE1 SFMBT1 AK6 NAT1 MEST ZNF211 NBPF12 PRR5 LTBP3 STAU1 NABP1 MRPL43 ANAPC7 NDUFAF5 PIK3R4 RNGTT PIKFYVE SIMC1 SMARCA2 FAM3A ASCC1 CD55 ZBTB21 ZNF595 BANP TUT1 DHX35 NFRKB MRTFB SASS6 SCAP MACF1 ILF3 IL17RA MYO5A HPGD MACO1 IFI30 FBXL12 GID4 ZNF582 PIGB ANKRD13C ARHGEF3 XPO7 HSPBAP1 OSBPL3 STX2 ABCG1 AVPI1 ZNF84 ZNF442 WDR83 INSIG2 OAS1 POLR1B DTWD2 MTMR1 SNX19 USP30 PPM1K RIPK1 SEC22C ZNF780A FXYD6 ENTPD4 RGPD8 UBE2K E2F8 RPRD1B PRKCSH FZD6 G2E3 SPECC1 CEP83 SCAI DRAM2 TLN1 HMBS ANKRD50 DEPDC5 PPP1R37 PIAS4 VPS13A RELT BRCA1 U2AF1 MGME1 NLRP3 PDE4A CAPN3 UTRN HLA-DQB1 TP53BP1 CALU FOXK2 ADAM17 DMXL1 CEACAM21 MOSPD1 PAG1 CYP2R1 EIF4A3 FAM221A ALKBH6 UBOX5 EDEM3 PSMD5 ZBTB40 SEPTIN11 PPFIA4 SLC25A30 CNOT11 PTBP2 SUSD3 DIAPH2 PTPN9 MSL3 EPB41L3 DHRS9 UBE2Q2 APH1B FCF1 PUM2 KLHDC10 GAPT ZNF234 USP38 ZNF584 ZNF567 RBPJ PGBD1 RNF38 IL18R1 TEFM DCAF17 ELAC1 WDSUB1 ATXN7L1 CYRIB NMNAT1 PPHLN1 SPNS1 SLX1A MAP3K14 RASA3 ATG2B RNF34 M6PR SON MRPL55 FTO CLIP1 ELL2 CPEB2 RETREG2 POLDIP3 SBF2 APEX2 PRMT3 ADD3 OXCT1 ZGRF1 CLASP1 ZFAND4 BICRA ZNF761 CD46 CHST15 ADAM9 SMPDL3A PRAG1 ARHGAP11B SGK3 ARFGAP1 TOGARAM1 RNASEH2B TMTC3 PTPN11 MYH10 TNIP2 ZDHHC6 SOS2 SLC9A9 TMEM63A SEMA7A ERCC6L2 ZSWIM8 MAT2B EIF4G1 BORA MCTP2 DOP1B MANBAL POLG2 SLC2A9 TRMT13 KCTD9 MTRES1 DENND3 TBCEL ARHGAP30 PDLIM5 RNF8 CCDC82 TOR1AIP1 ANGEL2 TNNT3 HNMT NIPBL ARAF GAB1 BCORL1 CTCF SLCO4C1 LTAP1 HRH2 RETREG1 AKNA AGPAT5 HGF PTGES3L-AARSD1 NIPAL3 XRCC4 ABHD2 SYNRG HSDL2 TMOD1 C5AR2 MAP4K3 IRF7 UBE3A RASGRP3 ARID2 SYTL3 EIF4H CTDP1 AUTS2 CRLF2 GCLM PID1 NDUFAF6 ZNF250 PDCD6IP CSF2RB HOXB3 DOCK5 ZNF518B KIF13B ZNF675 GTF2I EGFL7 FBXO38 TMEM273 ANKRD33B ZFYVE26 NOTCH2NLA NCBP1 SIK3 MON1A ALPK1 EXOC2 IPO11 COPB2 DENND4C SLC39A6 RAB10 COASY EHMT2 NCOA6 TMEM131 RNF146 BCS1L PRKCD GALE PHF20 ELMOD3 UVSSA TOMM40L UTY ZC3H12D SPDL1 RAP1GAP2 DNAJC13 TM2D2 LRRC25 COG3 PLSCR1 HERC3 SLC25A51 FBXW7 PLA2G6 TRIP11 ALCAM ATRIP CLN5 FYB1 SMAP2 STK16 SELENOI ZNF160 NAA30 ATR ZNF680 DCUN1D4 FANCI PBRM1 SCAF11 FTCDNL1 TAOK2 GRAMD1C BRMS1L DAPK1 NBPF26 MECP2 BRWD1 MMP25 AQR PPM1G ADIPOR2 APOBEC3B CLASP2 TEDC1 ADGRL1 TBC1D1 NEMF HNRNPA3 RUBCNL DNM1L HEATR3 MEF2A SLC37A3 SGMS1 PEX1 NET1 C2orf42 TRPS1 KIFBP RPL6 FAM13B MOSMO BRD4 MOK MAP7 ZNF286A POLK BIRC6 NUP98 GANC ALDH3A2 TFDP2 PPP1CB TMOD2 RBM5 MRPL33 ANXA2 GRK5 ZNF419 UBA3 FAS IBTK CCDC138 VPS13B TLR1 MLLT10 KCTD20 ABCA1 ZNF142 AAK1 INPP5A PRKACB ZNF678 GPATCH2 LUC7L2 LRRC27 AGO3 HLCS FBXO30 CCDC18 ANKDD1A NOL10 TBC1D13 DCPH1 PLA2G4A TKT SECISBP2 KLHL2 ZNF611 ATP2B1 ZNF260 DDX50 SNX13 SLC71A2 LANCL1 ECHDC3 CLEC3B BRCA2 H2BC11 MYO5C MTOR THAP3 MAP2K4 ZNF660 PPP2R5C TBCK FBXW11 PCNX1 ADAM28 DOT1L SH2D3C ZNF451 AKT3 ZRANB3 TCERG1 YARS2 ZNF329 CREM BICD1 DHX40 PDS5A TRIP12 BBC3 PCSK7 PFKFB3 CREBBP DNAJA1 TFPI SELENOS ABO VAMP1 PABIR3 NBPF10 MAPK7 RIF1 TANK ZBTB8A LRRFIP1 ITSN1 SLCO4A1 CSGALNACT1 TRIM26 NEK3 GRB10 PDK1 AGFG1 RBM25 ARHGEF40 ACAD11 F2R ZFYVE9 ZBTB9 CLK4 PRXL2C SAMSN1 NUP155 ARCN1 TXNRD2 MON1B PRRC2A GOLGA8A AMBRA1 UBE2V1 NSDHL MPV17 HDAC7 BAHCC1 SUV39H2 UBC TRA2A SIGLEC12 IFT88 ZNF587 NHLRC3 SLC25A44 ALG6 PRPSAP2 ATP10D OBI1 FMC1-LUC7L2 DMTN ESYT2 AP1G1 NFS1 NNT SAXO6 PARG CFAP45 MPHOSPH9 CCDC13 LILRA5 RABGGTB BRWD3 SHLD1 NECTIN1 PPRC1 PYROXD1 EIF2AK3 SLC25A12 SLC44A1 EDRF1 METTL15 DENND2D B4GALT6 TCEAL9 HK1 MELK PPP1R7 CTR9 SGMS2 CCDC66 CD6 PPP1R12B TENT4A TUBGCP6 USP10 KSR1 TRAPPC9 IFNAR2-IL10RB BRD1 NEU3 TRAPPC13 BBX GGT1 IARS1 ARFIP1 TMEM62 ZSCAN21 UBA6 UMAD1 POLB SIRPB1 MANBA RC3H1 ADIPOR1 DESI2 LONRF1 GLMN HELZ ANGPT1 ZSCAN25 PINX1 LBR B4GALT4 SPTAN1 ZNF174 POM121 ANKRD36B ZNF783 NGLY1 COPS8 SENP7 KIN ZNF566 SMN1 CIDEB INPP1 ADCY7 RPS10-NUDT3 PHACTR4 RSBN1L TMEM25 CENPC LYPLAL1 MX2 BCAT1 SLC38A9 CCP110 GBP3 SETD5 CHD8 HIVEP3 MRS2 EEIG1 SRSF10 UPP1 KMT5A EMC10 FASTKD1 HDC DLG5 ESS2 AK5 PRDM10 KIF27 SMIM11 NIPSNAP3B SMARCA5 SRP19 LPAR2 KDM5D MED23 WDR47 NFKB2 H2BC5 KIF13A SYNJ2 USP13 CHRNA7 PLEC ARHGAP19 ZNF385C LCK FRS2 TBL1XR1 QSER1 PDE3B PTPRJ ZMYM2 ASNS MTMR4 PTPN2 TRIM14 MED17 TAMM41 KLC1 KMT2A MTERF1 DPY19L4 IFI44L ARPC5 TCF25 SLC35D1 TMEM165 OSCAR ZNF28 DNAAF2 STK4 EFR3A RIC1 RASA2 ARHGEF6 EDEM1 NAGK PWWP2B BMAL1 SLC3A2 MLKL STRN3 RUBCN ERCC6 FOCAD PPARD NKIRAS1 CYP20A1 TIAM2 LIG4 L3HYPDH TMEM216 MAFG DNAJC16 IVNS1ABP ESAM MBP CENPO MLX ULK4 PPFIA1 ZCWPW1 EPS15 TNRC6C POC5 RNF103 TSPAN5 ALG10 PIAS2 GALNT7 MAPK8 KLHL18 PRC1 WWC3 STK38L NFYB SLC18A2 BLK TUT7 PARP14 MSANTD4 VRK2 HMGXB4 PALLD GTPBP10 USP24 VPS54 RFWD3 FMR1 SFMBT2 MAP3K1 SRSF4 PRKX NKTR GMPR2 EIF4G3 STON2 ZNF253 ADAMTS10 PPAT PIGG N4BP1 GCH1 FCER2 MOSPD2 TRMT61B ABHD11 MXD3 RRP8 HERC1 TAGLN2 PEX11B NBPF9 RAB22A ZCCHC17 TUBD1 FBXO32 AGPAT3 AGER POMGNT2 CLIP4 PAQR3 TYW1 COL24A1 FIZ1 ATP13A3 ZNF25 BACH2 SPIN2B SUZ12 ATG7 NRG4 TDRD7 SEC24C PICALM ETFDH USP6NL ARHGEF1 SPSB2 AKAP7 MYO15B LEF1 ZNF254 SENP1 HROB ARHGEF10L YDJC RNPC3 MBNL2 EPC1 MBTPS1 ARID5B CA5B ELF1 URI1 SLC4A7 FRY VPS8 STAU2 TPGS2 RGS18 UHRF1 CHLSN KNTC1 PPP1R3B BAZ2A CRTC2 MAPK12 ANKRD28 RGPD3 LMBR1L ULK3 TUT4 GGCX RAP1A EBP PLEK RAB5B SP140 ENTPD5 CDK4 SLC25A24 ZNF266 MBNL1 RPS6KA2 CCR7 TUBE1 PER1 THUMPD2 EXTL3 SLC67A2 KCTD18 RECK SPTLC1 LONP2 TTC8 C8orf76 EZH2 FARP2 SYNJ2BP-COX16 BROX CALML4 MTIF3 DST CTH GBP4 ILRUN DDX52 IL15RA RASGRP1 POLQ DHX57 COQ10A DCUN1D2 RPL36 DPY19L1 GSAP VRK3 SLC22A15 YWHAH NOTCH2 TVP23C-CDRT4 MAP4K5 UMPS LIPT1 ALKBH1 HP ZKSCAN5 CYSTM1 CRBN CD83 PAFAH2 FNDC3A ANKRD36C DHX34 CTC1 POLR1H ADD2 TRNT1 FAM120AOS GYPB RFTN1 ST8SIA4 TBL1X RSPRY1 PPM1A L2HGDH TARS2 ATAT1 RAB2B IMMT MTSS1 UBXN8 CPNE8 HECTD3 PANK4 NPHP4 GTF2H2C KLF7 CSTF3 SAMD9L ZNF487 CFAP44 ZNF202 HDAC9 CFLAR NME6 PAK4 RALGAPA2 KCNAB2 SAP30L KMT5B SQSTM1 FRYL FIG4 WDFY3 MSR1 LPP MAPKAPK5 KANSL3 ZSCAN30 CDK19 BCAP29 INPP5F NR2C2AP GK APAF1 CNOT6 ZNF514 HIP1 PTPRA SYNJ1 NRDE2 FBXL4 VPS13C SCLT1 ZNF10 DIP2A RBPMS B9D2 RNF145 IGF2BP2 RAB3GAP2 P2RY14 GNE TTC21B PLCXD1 CYP2S1 PDE8A FNTB ERLIN1 ATP2C1 TMCC2 MSN PDCD10 DUS4L AP1B1 HDAC4 ARHGAP25 SMIM24 POLR3G RPL9 REV3L MPZL3 GFM2 USP37 GHRL HOMER2 CUL4A IQCE DIDO1 EXOSC3 BPTF TNIK SEC16A PIK3R2 ZSCAN2 NOL11 ORAI2 ROBO3 MYO18A PALS1 CSPP1 COA1 FANCM ARL1 NAA20 SNX16 ZCCHC10 ACTR8 HIRA ZCCHC4 NEMP1 CDK11A ACSL3 ZNF273 ERAP2 GALK2 EXD3 USP12 GFM1 PUS10 RIPOR1 KCNQ5 KDM7A SLC43A2 DGLUCY MOB1B STAMBPL1 MAGED1 CLDND1 PGAP2 TTC17 NCOR2 THOC2 TPP2 ZNF124 FBXO8 NDUFAF7 ZC3H18 CNOT9 MPHOSPH6 RAB27B ZBED11 C12orf43 ABCA2 NAA60 TNPO2 ZBTB49 TRRAP TIFAB ANKRD36 CDK14 PREPL UBXN2B CENPN MYEF2 NLRP1 NDUFB2 EFNA4 TMEM9B GPR35 COQ8B UMODL1 TTC24 TOPORS THAP5 TMC6 TC2N DEPTOR SUSD1 ZNF486 TEC PHC2 ZNF141 ZNF821 CALHM2 MPPE1 DPP8 RAD50 DDX59 SLC35A3 MTCP1 FAM111A IDS SIPA1L3 SH2B2 MTMR10 CAMKMT TVP23C MUC1 SCAPER PPP1R16B TSPOAP1 CHTOP BANF1 ADORA2B ALG11 ZDHHC16 FAM161B CASP9 ATOSA VLDLR ST3GAL6 PPP6R3 PARPBP NEDD9 USP53 RGS19 RANBP2 CAMKK2 ZNF467 TBP ANKRD12 MAPK14 PTPRS MTF2 BTN3A1 SP100 KDM4C CLEC4E MEAF6 FRMD4B EMSY ZNF333 SLC22A4 YEATS2 ZCCHC8 MAP3K4 GTF2IRD2B NKAPD1 KIAA0232 DOCK7 CRACR2B TAF5 BIN1 SUDS3 DHX32
Column: 41467_2022_35369_MOESM8_ESM.xlsx-Background_0-Gene
Caption: discovery. First we applied CHESSBOARD to a joint dataset (samples = 1089, LSV = 296**5)**  Supplementary Data 5

Genes (317): IPO11 APEX2 TMLHE ZNF124 TIPE1 FKBP14 SYTL3 FBXO8 ANKRD36 WDSUB1 FRYL TMEM33 GPR137B CLASP1 MFSD1 WDR77 TP53INP2 CTC1 SAT2 PPM1K HIRA AAK1 GPRC5C THUMPD2 VPS16 SLC4A7 MEAF6 AUTS2 OCIAD2 ATP6V0A2 BLK THRAP3 UBE3B PLAGL1 PIKFYVE ARHGAP23 GALNT2 HDAC8 NT5C2 STAU1 MIB1 WDR89 PARP14 NR2C1 RPTOR TBL1XR1 ATP8A1 SPAG9 ARB2A ZNF419 PCNX2 NR2C2AP DENND6A LIN54 ESAM SLC20A2 VPS8 FNBP1L KDM2A DEPDC7 LETM1 ZNF808 SLC35A3 IRF4 EIF5 EFCAB13 COL24A1 TBC1D24 DOCK2 CFAP210 UNC45A WDR37 MYH10 EWSR1 REC8 HELLS PXK STK16 HRH2 LRRC40 ABCD4 HOMER2 NFIX MIA3 IKBKG ZCCHC4 VLDLR POU2F1 SIK3 PECAM1 BECN1 RAB11FIP3 OSBPL9 HSPBAP1 AKAP13 DHX34 ZEB1 PTPRC LRFN4 RSPRY1 IARS1 CCDC88C LAMTOR3 TRANK1 LZTS2 C22orf39 NCOA6 NF1 NKTR ZNF442 SUSD3 CARNMT1 APAF1 TRRAP CTBS TRAPPC11 SNURF PARP12 CMSS1 MBOAT2 TRMT13 SIPA1L1 PER1 N4BP2L1 PEX1 SUDS3 TNKS2 SLC9B2 KDM7A EFR3A COASY PLEKHA5 ASPH FRS2 TNRC18 DNAJC27 PTPN2 PKD1 RTN4 AMBRA1 PI4KB TCF25 BICRA NDUFAF5 IFI44L NIN LRRFIP1 ETV6 GALE CCDC82 TTL MSR1 NCOA5 EHMT1 RBL1 PRPF40A SRPK2 NR2C2 TRMT11 OSBPL8 ADD2 RAB3GAP2 MZB1 ZGRF1 MTMR4 MFSD8 SLC38A9 TYW5 CD22 ICOSLG BANP POFUT3 BACH2 MYO5C ZDHHC6 TDP1 TFPT FAM13B TNRC6A DENND5B MRS2 ZNF780A PDE4D USP20 DHX32 IQSEC1 TRNT1 CRIM1 FAM135A RGPD3 MAP3K3 AUH SLC18A2 TSEN54 CYRIB SPIN2B DENND10 JADE3 DENND1A IL15RA BROX LARS2 MICALL2 FYB1 ELOVL5 GEMIN7 SPNS1 ROBO3 DNAJC1 TARS2 RIC1 MMS22L PEX14 TMEM62 TMCC3 PDCD4 TASOR2 NGLY1 ABCA1 NUB1 MVD HPGD GNPTAB DNASE1L1 CDC16 ADAM28 FRMD3 RALGAPA2 POLK SLC16A7 SLCO4A1 CYSTM1 ABL2 CAST MIGA1 PIP4K2C HPS4 USP33 MEF2A AKAP9 DCUN1D2 GBP3 REV3L ASCC1 GALNT7 NEDD9 ERGIC1 POLG2 KIAA0232 REPS2 APBA2 TMEM51 ATP7A HNRNPA3 IRF7 IL33R SWT1 COA1 ERMAP CD72 ATF7IP COPB2 ZNG1A DHX16 ARHGEF3 BAZ2A TUBE1 TSC1 ABHD2 SLC12A6 PIAS4 PPARGC1B TK2 ZNF821 IPCEF1 PPP1R16B PDE4A NOL4L ZNF577 MAPK14 NECAP2 ZMYM2 ZNF107 SSH2 RBPMS RPS10-NUDT3 ATP11B HNRNPH3 MFF FNDC3A ATP11A MBOAT1 MDC1 GGCX DPH7 RABL3 CDK2AP1 NRIP3 PIAS2 SENP1 DCPH1 ATP6V1A ANKS3 WDR45B MACF1 COQ10A SYNJ1 RPL6 RIF1 MTERF3 UMODL1 HROB NCAPD3 ARPP19 ITPKB IRAG2 MICA
Column: 41467_2022_35369_MOESM8_ESM.xlsx-Cluster_1-Gene
Caption: discovery. First we applied CHESSBOARD to a joint dataset (samples = 1089, LSV = 296**5)**  Supplementary Data 5

Genes (1629): ELF1 CENPN CARMIL2 DST BANP PABIR3 DDX3Y MIA3 MTRES1 SNX20 TLE4 PTPRA PATL1 ENTPD5 RSBN1L FYB1 DIABLO CEP250 COX7A2L ALDH3A2 RNGTT PRRC2A GFM2 ERCC6L2 RNF213 TINF2 NECTIN1 NOTCH2 POLR3F EIF4H MON1B SLC17A5 HERC1 GPCPD1 MTMR10 UGCG THUMPD2 FOCAD KDM7A TAF4B PPP1CB KANK2 BID SMN2 PICALM ARHGAP23 KLHL8 TOGARAM1 USP30 ERLIN1 THAP2 RNF19A TRAPPC13 UMAD1 MUC1 SEC14L1 ETFDH ZNF467 ZNF25 KRCC1 CASP8 QSER1 MAP3K1 TMEM9B VPS54 LATS1 BTBD10 ZFYVE16 PANK1 ARID5B FTCDNL1 KCTD1 TIAM2 KLHL2 UBXN8 MANBAL TRPS1 MBNL2 FBXO38 KCTD18 TRMT1L AGO3 RASGRP3 TKT TDRD7 ILRUN VRK3 DTWD2 SFXN4 SON PCSK7 POMT1 MAGED1 MRPL33 KMT2A INCENP TBCE PRKAR1B TUT4 TNIK RALGAPA2 NAT1 RPL36 HELZ MTCP1 CAMKMT BUD13 SLC24A1 AP1B1 KIF27 BRD4 SFMBT1 ABHD11 PCIF1 CTR9 SLC43A2 ATG2B SRSF10 FBXO8 ABHD8 RIC1 MTOR CD6 ANXA2 CNTROB CCDC82 AHI1 SP110 MAP3K4 RGPD4 TRIM33 CNOT6 MAP3K7CL AK6 TRIM39 KLC1 MLLT10 RELT ZNF616 PLA2G4A KLHDC10 MARS1 RAP2A ARAF SH3YL1 CHRNA7 DBF4 COQ8B SLF1 ZNF260 SLC9A6 IQCE FNTB RABGGTB CLDND1 FBXL4 GASK1B NOL10 GK CENPC RNF38 ATOSA ATRIP SRSF4 MFSD8 CTC1 RPGR SULT1B1 PPP1R7 GLMN ETV5 PPP1R12B IFNAR2-IL10RB ZNF286A ZNG1E S100PBP METTL15 FHL1 ACACA PHC2 LTBP3 SGK3 PDE3B UBE3A CNOT1 PARG CYP20A1 NEMP1 SHCBP1 ARID4B MLX IMMT SP100 VCPKMT SAMD9L ADRM1 HIVEP3 MPP7 BMAL1 PPIL2 PLD1 BRCA2 TMEM41A DCAF1 SEC31A ALKBH6 NAGK PPHLN1 INSIG2 PIAS1 MCTP1 MAST3 LANCL1 CERS6 SLC9A1 SECISBP2 EDEM1 FAM111A CPNE8 CRTC2 ABCD4 PRUNE1 PID1 NR2C1 NRDE2 ITGA5 ZKSCAN5 BIN1 USP53 MINDY3 USP35 TYW1 KLHL18 KNTC1 STK38L ARFGAP1 STAU2 CHD6 ASNS VEZT ZNF69 SLC25A24 SOS2 LCLAT1 RGS18 FNDC3A ZCWPW1 TAGLN2 CSTF3 PYROXD2 KCTD20 ZNF75D TRAK1 ATP11A SLC22A15 ATL2 AHNAK HDAC9 CPLANE2 C1orf159 ZNF333 ADD3 ARL1 XPO7 FBXO30 SLC18A2 ZNF627 ERCC6 ANKRD44 NT5C2 LRRC27 NFYB DNM1L E2F8 WIPF1 ARPC5 FIG4 MDN1 COA1 SCAF11 GLS MEGF9 SLC33A1 SUSD1 GBF1 PABIR2 CRLF2 RASA4 RPL9 TP53INP2 KIF16B POLQ SDCCAG8 NLRP1 SLC25A30 ZNF582 CA5B PCNX1 SLC9A9 SCLT1 SANBR PPARA RRN3 MRTFB MAP4K5 CSF2RB ATP2B1 RNF34 ILF3 DLG5 ANKRD10 KIF13B BCAT1 REXO2 ITGAV STRN3 RGL4 SLC71A1 ZNF660 ANKDD1A VLDLR PWWP2B NAF1 PPAT CCNG1 SMG1 LMBR1L TAF5 IBTK PRXL2C ABCA2 CHLSN PIGB ATXN7L2 KDM2A CEP83 CDK4 HMGXB4 IPO11 ZC3H12D UBE2Q2 UHRF2 SAR1A MAP2K7 BTBD7 AGFG1 DOP1B GTF2H2C MSN RBM25 DNAJC13 C12orf43 TMEM273 PPP6R3 CD47 LRRC25 ZNRF1 ZNF684 SLC20A1 TMEM143 TNFRSF10B ERAP2 RAP1A SMCHD1 RXRB TYW5 HGF HK1 ANKRD36C SFMBT2 CLK3 TCAF1 CSF1 PPME1 HOXB3 CRACR2B XRCC4 LYAR NAP1L4 IL4R PPM1K CDK11A SLC35A3 KMT5A INTS13 CARD11 RIPOR1 RPP30 MXD3 MTMR1 C2orf92 MELK HDAC7 SLC6A6 FBXO21 CENPO NCOR2 APAF1 XPNPEP3 SEC24C POC5 FMR1 RBPJ VPS13B DDX60L BICDL1 MRPL55 VPS13A KCNAB2 CTSL HK2 ARHGEF3 ZBTB8A ZNF611 SNX4 ADORA2B CENPE POLB B9D2 PIKFYVE GPATCH11 RAB5B HOOK2 CASP9 APOBEC3B MTSS1 MAD1L1 BPTF NBPF10 ATR SENP7 TVP23C DUS4L RTN4 SPDL1 TMEM53 AKAP7 KLF7 SETDB1 STX2 KSR1 TEC GANC IRF4 CLEC7A ANKRD28 CCM2 STX7 PALS1 SELENOS PGBD1 CLK4 DHX36 IL17RA CEMIP2 BIRC6 SEPHS1 GALNT3 TSNARE1 TBCK RUBCN URI1 C1orf52 RGS3 NCAPD3 LRIG2 FARP2 TNNT3 CNOT11 PYROXD1 ZNF804A PUM2 ABCA5 GBP3 FMC1-LUC7L2 AGER SLC35A1 IRF9 ZNF486 MPV17 PSMD5 LIPT1 APC EFR3A PLCXD1 BCL2L13 LMAN2L CCDC88C NKAPD1 ATP10D HUWE1 RGS19 ZBTB9 CAMKK2 PER1 UBA6 HIP1 ZNF707 BAZ2A DEF8 RAP1GAP2 CCR7 APEX2 FAM107B BRCA1 MOB3B ZNF263 KIF21B PHF20 EXOC2 FASTKD4 SLC25A44 NEK3 VTA1 MRS2 CALML4 HNRNPH3 FAM20B USP37 PAFAH2 TCERG1 RERE RPRD1B FRY RDH11 TFDP2 NBPF26 DGLUCY PPM1G RC3H1 GNE H2BC11 RPL17 POU2F1 NEMF PRKX DENND3 RBM4B RBM14 DICER1 CASP2 SH2D3C SEPTIN11 PBRM1 ELMOD3 ZBTB49 MYO18A ANGPT1 UTRN CHD2 SLX4IP TXNRD2 PARPBP ZCCHC4 CD55 WDFY3 DCUN1D4 SPTAN1 DDHD1 ZNF28 KDM5D BAZ2B TMEM131 SAXO6 ARHGAP25 RBM10 TMEM181 KPNA5 APH1B CLASP2 C11orf24 FKBP5 EXOC6 IKZF1 SMAP2 UBA3 AVPI1 ZNF680 MAP7 UBXN2B NDRG2 NCBP1 USP6NL FIZ1 PRC1 SLC37A3 TARS2 PIAS4 FANCM SCAI THOC2 TXK DMXL1 YARS2 DNAAF2 TASOR2 WDSUB1 STON2 ANKRD17 SESN1 GRAMD2B GCH1 MYEF2 ANAPC1 EPC1 SRPK2 AMPD2 ANKS1A GID4 SLC25A51 PIP5K1A CYP2S1 ZGRF1 USP42 TRDMT1 TLN1 CAPN3 ZNF595 CHD1 VPS33B WASHC1 LARP4B LDLRAD4 PDS5A SLC71A2 TMEM260 NBPF8 RNF145 NAA20 VPS13C MRPL43 ZNF714 ARID2 ZNF717 ADGRL1 FBXO32 PARP2 MACF1 LTAP1 MRPS17 GRB10 UBE4B IRAG2 ARMC2 TPGS2 CHD8 KANSL3 SYNJ2 GTPBP10 CCDC66 NEU3 TNRC6C TAMM41 ADCY7 USP15 IQSEC1 SETD4 CDC27 NLRP3 PYM1 SENP6 YDJC TEDC1 FBXW7 HELB DNAJA1 ARHGEF10L RAB3GAP2 ZNF84 MPZL3 BRWD3 DENND4C PLA2G6 NR2C2AP RDX FASTKD1 SGMS2 EMC10 ABHD17C SLC35D1 C8orf76 UBOX5 PPP2R2D ELMO1 DHX30 HMGB1 SIRAL2 ARHGEF6 ZSCAN21 NEDD9 EIF4G1 BANF1 MAPK14 KIAA0232 ZC3H18 ATAT1 ABCG1 GRK6 TOP1 SLC3A2 GAS6 TTC9C SIPA1L3 OPA1 SYNE1 BCS1L SSH2 PPFIA1 ANKRD12 IL15RA NIPSNAP3B G2E3 RAD51AP1 NKIRAS1 ZBED11 SLC36A1 SCAP NAA60 ZNF350 DDX50 ZNF875 RANBP3 ERAP1 BACH1 GTF2IRD2B HRH2 ELAC1 TMOD1 SPG11 WDCP TNIP2 CELF1 AP1G1 PPARD NDUFAF7 TRAPPC9 MTHFD1L ARHGEF40 ECT2 FRYL IDS PPFIA4 UTY SNX16 CCDC18 KIF1B ZNF329 MAP2K4 NAA25 RWDD3 RBIS PAAF1 FZD6 CDPF1 ABLIM1 LUC7L2 POLR1B SOAT1 CEPT1 SUV39H2 EGFL7 EDEM3 THAP5 BLTP1 TRMT44 ZNF254 KDM6B USP9Y ATXN7L1 GGT1 ECHDC3 SFPQ TTI1 SYNJ2BP-COX16 ZNF789 RPS6KA2 FBXW11 CNOT9 PEX11B ARHGAP11B ZNF91 UPP1 MMS22L CALHM2 KIFC3 PLEC RBM48 RBM5 NME6 LPP DDX47 SLC68A1 MAFG PXK NICOL1 MSL3 EPG5 WASHC5 SQSTM1 BRMS1L TUT7 GPATCH2 TRANK1 PRPSAP2 OSBPL8 WDFY4 ARHGEF1 CRACD HECTD3 PRDM2 MAPK8 FUBP1 SEC22C VRK2 MANBA DOCK1 SLMAP ZNF675 LTB4R AGPAT5 ELOVL6 ANKRD36 TBC1D22B NMNAT1 GALNT11 DESI2 MAP4K3 TSPOAP1 FAR2 DCAF6 PHF7 RFTN1 DHRS1 NIPBL DRAM2 H2BC5 TMEM38B NCAPG2 SENP5 CDK14 HNRNPL ZNF821 N4BP1 CYTH2 ZNF786 TSGA10 AP2M1 CSGALNACT1 LYPLAL1 B4GALT4 TRMT10B ADNP2 ZDHHC6 TRA2A SLC35F5 DDX52 NDFIP1 DCAF16 CUL4A ZNF638 SEPSECS ST8SIA4 VAMP1 FAM161B MAPKAPK5 MCM9 RPL21 ARHGEF11 REV3L PPP2R5C TTC24 TRIP12 ZNF250 PADI4 BEX4 RAD50 METTL3 SDAD1 ZNF567 POLDIP3 MAP2K6 NFS1 LCK PDCD6IP TMCC2 USP38 CFAP45 ZNF584 RHBDD1 FNIP1 TSC1 ZMYM2 ESS2 ARL15 RHCE TP53BP1 LEF1 MLKL ZNF385C TLK1 RIPK1 L3HYPDH MFSD6 HYCC1 GPR35 FAM135A FTO MBTPS1 THAP6 ULK4 ULK3 FAS PDCD4 MTERF4 MAPK9 ZSWIM8 HMGCS1 WRN PSIP1 ZNF605 EPB41L3 ZNF429 GBP4 NIPAL3 GUCY1B1 UBE2V1 EDRF1 ANGEL2 ATG7 BLOC1S6 GAPT C2CD2 TBL1XR1 CLIP4 PREPL DDX59 C5AR2 CSPP1 EXTL3 ZFAND4 PHACTR4 S100A16 DCTN6 SLC44A1 MPHOSPH9 TCEAL9 UNKL PPRC1 TNS1 IGF2BP2 BECN1 WDR37 ZSCAN25 MORN1 ITSN2 IFI44L SKP2 HP GPATCH2L SCAPER CHD3 ITSN1 TLR1 FRMD4B TBC1D13 BCORL1 RAPGEF2 PPP4R3B PAK4 TOMM40L SYK SLC30A5 POM121 NUP155 NKTR SACM1L TCTN3 CCNDBP1 STK4 SMIM11 NRG4 CLEC4E AGPAT3 LRRFIP1 MKNK1 EIF2AK3 UBN1 CEP41 RNPC3 ADAT2 TMOD2 ATP8A1 FBXO46 ARFIP1 XXYLT1 ANKRD33B GPAT3 THOC1 HLCS SLC2A9 POLR1H RAB31 ADAM17 FCF1 ZNF765 LPCAT2 DCAF17 ST7L APOL3 MOSMO RNF8 SCAF1 TAL1 PIGG SNX27 ANKRD36B PANK4 HEATR3 CCNL2 TTC21B GTF2I GLB1 DENND2D C2CD5 STAMBPL1 ACSL1 SLC25A12 FOXK2 GHRL NDUFAF5 WDR47 SRP19 CREBBP ABO M6PR KDM1A PTPN9 SLC39A6 DIAPH2 RAB10 TLR6 DHRS12 MBNL1 WDR27 MAT2B CDK13 GSAP NSDHL ZNF141 TNRC6B ZNF783 ORAI2 ZNF211 BUB1B GCLM SLC12A6 CLCN3 SLC4A7 PRKCE B4GALT6 MITF TRIM41 USP24 MBP HMBS SNX13 COG3 TUBGCP6 SREK1 PFKFB3 PDCD10 TRIM26 HPS5 CCDC138 TMEM62 ALG10 PTPRJ GALK2 ARHGAP19 PGAP2 RASA2 TROAP ACSM3 MPPE1 AQR TSPAN7 ZNF160 DAPK1 SPTLC1 ZNF266 DNAH1 CDK19 PHF20L1 HIRA HNMT CD46 GDPD5 ZNF142 KMT5B EIF4G3 TENT4A NET1 UTP18 EXD3 MTF2 PCM1 SH3TC1 DNM1 PPM1A RAB27B ADARB1 PPP1R37 DEPTOR GOLT1B SASS6 EFCAB13 PPP1R3B ZNF253 NUP58 MGME1 MOB1B ALPK1 RANBP2 ANAPC7 RETREG2 TSPAN5 GALE THAP3 TIAL1 EGLN2 ETV3 LONRF1 C22orf39 PALLD EIF4A3 DCUN1D2 CHST15 SYTL3 FCER2 STXBP5 DIDO1 PIP4K2C MTERF3 FRS2 ALG6 USP13 HNRNPH1 SMARCA2 SUPT6H ZNF776 SAP130 STT3A BCL6 UBP1 GORAB FAM221A TPP2 USP12 GRK3 SMIM29 ZNF761 SH2B2 G3BP2 DOCK7 PIP5K1B CCP110 CASK UBC GMCL1 ANXA6 MYO5A CYTH1 YWHAH DHX57 PRDM10 HLA-DQB1 ABHD2 PPWD1 ADAMTS10 AFF2 HDAC8 DOCK5 PRMT3 GAPVD1 NBEAL1 PCNX4 CALU PUS10 NPIPB2 SIRPB1 DMTN SLX1A ARID3A MAPK12 YTHDC1 KMT2E TAF2 PLEK DIP2A INPP5F ADIPOR2 COPS8 PRR5 GFM1 LILRA5 NEK7 ARHGEF18 ZSCAN2 RAB2B ASXL1 ALKBH1 MRNIP SAP30L TAF11 PFAS TRMO PIK3R4 PTPN2 ZCCHC8 SMARCAD1 MYO15B SEC16A ITFG2 CLIP1 KIFBP SDF2 ZNF331 VAMP4 NRF1 TENT4B RASSF2 MED12L ZRANB3 ZNF10 TBCEL TC2N PTPRC NEURL4 GEN1 SP140 SETD5 DOT1L MOSPD2 PRAG1 CARNMT1 GRK5 ZNF202 NBPF9 UVSSA RABL3 MTIF3 PIK3R2 ALCAM ZNF451 SUZ12 ALOX12 DPY19L4 TPTEP2-CSNK1E CPEB2 SLC67A2 RFWD3 PSMD12 PARP11 CAST CUL3 SMN1 RECK TNPO2 ZNF212 CACNB1 SUPT20H STK17B POMK TMEM216 TTC17 EMSY SLCO4C1 LDLR ADIPOR1 ACSL3 ZNF70 BAHCC1 CFLAR ZSCAN30 NPHP3 PTBP2 SAMSN1 AKNA HSDL2 ZNF85 CYP2R1 MMP25 FAM120AOS HMGCR RUBCNL CD300A TFPI BRWD1 MMP24OS CHTOP ATAD2 TMEM25 LIG4 SMARCA5 CFAP44 TXLNG RRP8 POLK EBP FAM177A1 ST3GAL6 FXYD6 RRAGB BRAF PPP3CA TMEM39A TBC1D1 PHTF1 MEST SIGLEC12 OSBPL3 SIMC1 TBC1D5 NUP98 WWC3 GCN1 MECP2 CIAO3 MX2 SLC22A4 NABP1 ZBTB40 RRM2B CYB5R4 BBC3 NBPF12 CTDP1 GOLGA8A TAOK2 CCDC13 DOP1A PLSCR1 NFKB2 MEF2A PINX1 PRKACB PDLIM5 ATP6V0A2 MOK NPIPB4 TMC6 ZNF678 SEMA7A KCTD9 RASGRP1 NNT NBPF14 DPY19L1 TMEM161B OSCAR MAST2 SHC1 PRKCD POLE2 ERV3-1 ZNF234 ATAD2B HDAC4 MTERF1 NOTCH2NLA FLVCR1 MBOAT1 RIF1 PIAS2 HCFC1 TMEM165 MCTP2 SPSB2 RNF146 MSR1 RASA3 TUBD1 PDE8A IFT88 UMPS FAM13B DEPDC5 INPP4B MVK SMIM24 ARHGAP31 CTCF TFPT RGPD3 WWOX LPAR2 COPB2 ATP13A3 BBX RNF144B DHRS9 NDUFAF6 EEIG1 SENP2 ALG11 SBF2 TMTC3 IARS1 TVP23C-CDRT4 MOSPD1 PSKH1 TUT1 ZNF174 ZCCHC17 ZNF518B L2HGDH BAZ1B PTGES3L-AARSD1 FGD4 AKAP13 FAM3A SEPTIN5 FLVCR2 PTPRS MX1 OBI1 HERC3 BCAP29 KDM4C LEMD3 EZH2 MNAT1 KCNQ5 NAA30 P2RY14 U2AF1 SYNJ1 HNRNPA3 INPP1 AK5 NEDD1 ETNK1 NCOA5 EFNA4 PIWIL4 ENTPD4 MED23 USP10 UBR5 CNTRL ARFGEF2 TBC1D31 KIF20A ELL2 SNX19 VPS8 CD83 GYPB CHUK USP33 LIN9 CPM GAB1 ABCD3 ACTR8 POLR3G TIFAB TFDP1 TANK LRFN4 DNAJC16 ZFYVE9 OCRL ZCCHC10 DPP8 NPTN IL18R1 C2orf42 TOPORS PCMTD1 NPHP4 TRMT61B VPS37B NHLRC3 SAMD4B ZZZ3 SIN3B TBP EFCAB11 FANCI SORL1 OXCT1 LONP2 CEACAM21 CASP10 ZNF514 CHORDC1 WDR83 OAS1 RNASEH2B TMX3 ZBTB21 TMEM234 RBL1 PRKCSH TMEM63A SGMS1 TTC8 MGAM PTPN11 DCPH1 TM2D2 BTN3A1 DOCK10 POMGNT2 ZNF587 TOR1AIP1 PDE4D DPY19L3 LBR NDUFB2 COQ10A NOL11 PDK1 KIN MAPK7 ZFYVE26 ZNF566 STXBP4 RGPD8 GRAMD1C ABCA1 CLN5 UHRF1 ADAM9 JMJD1C SLCO4A1 EHMT2 RAB22A AMBRA1 BICD1 RETREG1 SPECC1 BRD1 ATP9B MPHOSPH6 ELF2 FBXL12 DHX32 IFI30 DHX35 SYNRG SMPDL3A BORA PCF11 CTH ANKRD50 TRPM7 CIDEB IVNS1ABP IFRD1 TBL1X RNF111 TRIM14 ZNF273 ESYT2 VPS13D GGCX MSANTD4 CLEC3B ARCN1 ATP2C1 UNK PPP1R3F FXR2 ACAD11 AKT3 ZNF487 ARHGAP30 EPS15 STAU1 FYN NBN MON1A MELTF PAG1 RNF103 DHX40 PAQR3 MED17 CUL5 SHLD1 CLEC2D NUP210 ANKRD13C CREM GMPR2 IFNAR2 ZDHHC16 HDC ZNF664 F2R CRBN CEP152 TEFM ACAD8 UPRT YEATS2 TET2 TRIP11 MAP3K14 SSR1 SELENOI MLLT3 GALNT7 TULP3 LAMTOR3 UBE2K GCNT2 EXOSC3 ANKRD54 PAPOLG NGLY1 MACO1 RAD51 TTC3 KIF13A INPP5A NFRKB
Column: 41467_2022_35369_MOESM8_ESM.xlsx-Background_1-Gene
Caption: discovery. First we applied CHESSBOARD to a joint dataset (samples = 1089, LSV = 296**5)**  Supplementary Data 5

Paper: PMC9813260 (part 3 of 5)
